Gene lists read by software from the paper's tables and supplementary files (Rummagene). Names were converted to human gene symbols, whatever the organism studied; row order is not kept.

Genes (5): IL15, IL2, IL4, IL7, IL9
Column: v1.xml-Table_1-Ligand

Paper: PMC6315299
